Gene lists read by software from the paper's tables and supplementary files (Rummagene). Names were converted to human gene symbols, whatever the organism studied; row order is not kept.

Genes (5): IRF1 IRF2 IRF3 IRF4 IRF8
Column: 13148_2025_2017_MOESM1_ESM.pdf-2-ISRE; 13148_2025_2017_MOESM1_ESM.pdf-2-ISRE_1; 13148_2025_2017_MOESM1_ESM.pdf-2-ISRE_2; 13148_2025_2017_MOESM1_ESM.pdf-2-ISRE_3

Paper: PMC12659069
